Paper: PMC10307661
Gene lists read by software from the paper's tables and supplementary files (Rummagene). Names were converted to human gene symbols, whatever the organism studied; row order is not kept.

Column: wjmh-41-712-s003.pdf-0-ENGASE
Caption: The TOPSIS method is to rank a given list of genes (Supplement Note 1, **Supplement Table 1**)  Supplement Table 1The twenty metabolic genes as ranked by TOPSIS
Genes (19): POLR2G, PFKFB4, PIGW, UGDH, FLAD1, LAP3, TAT, POLR3E, B3GAT2, ADCY10, AK2, NDUFB11, RRM2, SCD, B3GNT6, DHCR7, OGT, MAT2A, GLO1
